Source: Rummagene, which extracts columns of genes from supplementary tables. Genes are given as human symbols even where the study used another organism, and not in the table's order.

Genes (15): PAPPA, SIRT1, MSH2, MYD88, RECK, ETS1, VEGFA, HIF1A, IGF1, E2F2, JAG1, IGF1R, TIMP3, CYP19A1, LHCGR
Column: main.nxml--Gene
Caption: quantified using the SensiFAST SYBR Lo-ROX Kit (Bioline Reagents Ltd, UK) and bovine-specific primers (**Table 1**)  Primer sequences used in messenger RNA analyses18SCYP19A1E2F2ETS1HIF1AIGF1IGF1RJAG1LHCGRMSH2MYD88PAPPARECKSIRT1TIMP3VEGFA

Genes (36): ICAM1, MSH6, ERBB2, PTEN, MAFB, SELE, FOXO3, TIMP3, E2F2, MECP2, RECK, WNK1, MYD88, HIF1A, IGF1R, TP53, SSX2IP, BCL6, TP53INP1, SP1, SMARCA4, SMAD4, ETS1, VHL, SIRT1, TRPS1, ZEB1, EDN1, APAF1, PIAS3, JAG1, VEGFA, MYC, TP53BP2, MSH2, MYB
Column: mmc1.xlsx-Supp_Table_1-Table_S1_Candidate_miRNA-target_interactions_identified_from_miRTarBase_and_TargetScan_databases
Caption: Table S1

Paper: PMC5145806
